Paper: PMC12138444
Source: Rummagene, which extracts columns of genes from supplementary tables. Genes are given as human symbols even where the study used another organism, and not in the table's order.

Column: mmc11.xlsx-Sheet1-DEGs_between_HB_ABC_and_HB_A_B_C
Genes (441): ABCC5, ABCD3, ABHD4, ACACB, ACOT11, ACTC1, ADAMTS1, ADAMTS2, ADAMTS20, ADAMTS6, AGO3, AK4, ALPK1, AMOTL1, AMPD3, ANKRD33B, ANTXR1, ANXA8L1, AOX1, AP1AR, AQP9, ARHGAP12, ARHGEF18, ARSJ, ASAH2, ASB2, ATG14, ATP13A3, ATP1B4, BDKRB2, BDP1, BEGAIN, BEND2, BEND6, BIRC5, BMAL1, BRCA2, C1QTNF3, C1QTNF6, C6orf62, CA13, CAB39L, CASP10, CAT, CBFB, CCDC71, CCDC9B, CCSAP, CD2, CD34, CDKL1, CDO1, CEBPB, CEBPD, CELF6, CELSR1, CEP57, CEP85, CEP85L, CERT1, CFAP43, CFAP54, CFAP70, CHAC2, CHMP6, CIART, CIDEA, CISH, CLDN15, CMBL, CNGA2, CNTLN, CNTRL, COL26A1, COL4A5, COQ8A, CPEB2, CPEB3, CPT1A, CRAMP1, CREG1, CTAGE1, CTSV, CXCL12, CYSLTR2, CYTH3, DAZL, DDI2, DDIT4, DDX24, DDX3X, DENND3, DHX37, DKK3, DLK1, DNAAF6, DNAH5, DNAJB5, DNAJC5, DNAJC6, DSCC1, DTL, DYNC1H1, EDN1, EMG1, ENOX2, ENPP4, ENTPD5, EPHA10, ERBIN, ERC1, ESR2, ESRRG, EXOC6, FAAP24, FAM13A, FAM162B, FAM181A, FAM184A, FAM219A, FAM76A, FBN3, FBXL5, FBXO30, FBXO32, FGF16, FGF18, FGF4, FGFRL1, FHIP1A, FIGN, FKBP5, FMOD, FOXG1, FOXO1, FOXO3, FOXO4, FRMPD3, FST, FTO, GABARAPL1, GABRB2, GADD45B, GADD45G, GADL1, GCLC, GJA9, GLUL, GNA14, GNG11, GPATCH3, GPCPD1, GPR157, GPRC6A, GPX7, GRB10, GREM2, GRHL1, GRIA1, GRIN3B, HBEGF, HBP1, HECTD1, HEPH, HERC4, HMCN1, HNMT, HSPB8, IER5L, IGF2R, IGFBP4, IKZF2, IL12RB1, IL9R, INSR, IRS2, IRS4, ISM1, ITSN2, JADE2, KCNC1, KCND3, KCNE3, KCNK3, KCTD20, KIDINS220, KIF3B, KLHL24, KLHL25, KLHL30, KLHL34, KLHL38, KNDC1, KPNA5, KY, L3MBTL3, LARP4, LCA5L, LEMD2, LEUTX, LIM2, LMBRD2, LPAR6, LPCAT2, LPIN1, LRRC17, LRRC66, LRRC8D, LRRCC1, LY75, LZTS3, MAD2L1, MAFA, MAFF, MAP2K3, MAP3K15, MAP3K7CL, MAP4K5, MAPRE2, MAT1A, MCF2, MCM3, MFAP2, MICAL2, MICAL3, MIGA1, MINPP1, MLLT3, MMD2, MOG, MPP1, MSL1, MSS51, MSTN, MTF1, MXI1, MYC, MYH7B, MYO7B, MYOD1, NAA25, NAA38, NABP1, NCOR1, NDEL1, NEDD4, NETO1, NFE2L1, NFIL3, NIM1K, NOC3L, NOM1, NPC1, NR1D1, NR1D2, NSG1, NSMCE4A, NTN3, NUDT4, NUP98, NXPE3, OSCP1, OSR1, OTUD1, P2RX5, PAH, PANK1, PARD6B, PCMTD1, PDCD10, PDE10A, PDK4, PER3, PERM1, PFKFB3, PGAP1, PHAF1, PHLDA2, PIK3C2B, PIK3CA, PIK3R4, PLA2G10, PLA2G15, PLAU, PLCXD1, PLD5, PLEKHG1, PLEKHN1, PLEKHO1, PLEKHS1, PLK4, PM20D2, PNPLA8, POMK, PPARD, PPM1H, PPM1K, PRIM2, PROM1, PRR5L, PRUNE2, PSME4, PTBP3, PTN, PUS1, PUS3, PYGO1, RAB9A, RACGAP1, RAD51, RALGAPB, RANBP10, RAPGEF2, RB1CC1, RBBP7, RBFOX1, RBM44, RBP5, RCOR1, RETREG1, RFLNA, RHOU, RILP, RNASEK, RNF103, RNF19B, ROBO1, RRM2, S100A13, S1PR3, SAP30L, SCN2B, SDC4, SECISBP2L, SEMA3B, SEMA5B, SEMA6B, SERPINI1, SESN1, SESN2, SFRP2, SGMS1, SGPL1, SH2B1, SH2D4A, SIM1, SLC16A6, SLC16A9, SLC20A2, SLC22A23, SLC25A15, SLC25A47, SLC26A5, SLC28A2, SLC30A9, SLC38A4, SLC41A3, SLC43A2, SLC44A1, SLC45A4, SLC46A3, SLC60A1, SLC6A4, SLC8A3, SLF2, SMIM11, SNCG, SNRNP35, SNX11, SPEN, SPSB1, SPTY2D1, SRD5A2, SRPX2, SSH2, ST6GALNAC4, STAC, STK11, STK35, STK38, STK38L, SUN2, SV2B, SYNPO2, SYPL1, TACC2, TAOK1, TBC1D15, TBX19, TBX5, TCAP, TENT5B, TENT5C, TEX2, TGIF1, TGOLN2, TIFA, TIPARP, TMC6, TMEM233, TMEM82, TMEM98, TMPRSS11D, TMT1A, TNFRSF21, TNIP2, TP53INP2, TRABD, TRAF6, TRIM10, TRIM23, TRIM33, TRIM63, TRIM66, TSC22D4, TTC12, TTC13, TTC24, TTC29, UBE2B, UBE4B, UCP3, ULK1, USP13, USP24, USP6, UTS2R, WASHC1, WDCP, WDR26, WDR90, WNK4, YPEL5, YWHAH, ZBTB17, ZC3H4, ZDHHC20, ZFAND2A, ZFAND5, ZFYVE26, ZNF365

Column: mmc12.xlsx-Sheet1-Unnamed_1; mmc13.xlsx-Sheet1-DEGs_significantly_related_to_DEMs
Genes (199): ACACB, ACOT11, ACTC1, ADAMTS2, ADAMTS20, ADAMTS6, AGO3, AK4, ALPK1, ANXA8L1, AP1AR, ARHGAP12, ARHGEF18, ASB2, ATG14, ATP13A3, BDKRB2, BEGAIN, BEND2, BMAL1, C1QTNF3, CCDC9B, CEP57, CERT1, CFAP70, CHAC2, CIART, CISH, CMBL, CNGA2, CNTRL, COL4A5, COQ8A, CPT1A, CRAMP1, CTAGE1, CYTH3, DDI2, DDIT4, DDX24, DHX37, DLK1, DNAJB5, DYNC1H1, ENOX2, ENTPD5, ERBIN, ERC1, ESR2, ESRRG, FAAP24, FAM162B, FAM181A, FAM76A, FGFRL1, FHIP1A, FIGN, FOXO4, GABRB2, GADL1, GJA9, GNA14, GNG11, GPR157, GRB10, GRIA1, GRIN3B, HBP1, HECTD1, HERC4, HSPB8, IER5L, IGF2R, IL12RB1, INSR, IRS2, IRS4, ISM1, ITSN2, KCNC1, KCND3, KIDINS220, KLHL24, KPNA5, LARP4, LCA5L, LIM2, LMBRD2, LPCAT2, LRRCC1, LY75, LZTS3, MAP4K5, MAT1A, MCF2, MCM3, MICAL2, MICAL3, MIGA1, MINPP1, MLLT3, MPP1, MSL1, MSS51, MTF1, MYOD1, NAA38, NABP1, NDEL1, NEDD4, NETO1, NOM1, NPC1, NR1D1, NR1D2, NSG1, NSMCE4A, NUDT4, NXPE3, OTUD1, P2RX5, PANK1, PCMTD1, PDE10A, PER3, PERM1, PFKFB3, PGAP1, PIK3C2B, PIK3CA, PIK3R4, PLA2G10, PLCXD1, PLEKHN1, PLEKHO1, PLEKHS1, PLK4, PPARD, PPM1K, PRIM2, PUS3, RAPGEF2, RB1CC1, RBM44, RCOR1, RFLNA, RHOU, RNF103, RNF19B, RRM2, S100A13, SAP30L, SCN2B, SECISBP2L, SEMA5B, SEMA6B, SGPL1, SIM1, SLC16A9, SLC26A5, SLC28A2, SLC30A9, SLC44A1, SLC45A4, SLC6A4, SMIM11, SNCG, SPEN, SPSB1, STAC, STK11, STK38L, SUN2, TAOK1, TBX19, TBX5, TCAP, TEX2, TGOLN2, TMC6, TMEM82, TMEM98, TMPRSS11D, TNFRSF21, TRAF6, TRIM23, TRIM66, TSC22D4, TTC13, TTC24, UBE2B, ULK1, USP24, WDCP, WNK4, YWHAH, ZFAND2A, ZFYVE26, ZNF365

Column: mmc14.xlsx-Sheet1-DEGs_significantly_related_to_DELs; mmc15.xlsx-Sheet1-key_genes
Genes (196): ACACB, ACOT11, ACTC1, ADAMTS2, ADAMTS20, ADAMTS6, AGO3, AK4, ALPK1, ANXA8L1, AP1AR, ARHGAP12, ARHGEF18, ASB2, ATG14, ATP13A3, BDKRB2, BEGAIN, BEND2, BMAL1, C1QTNF3, CCDC9B, CEP57, CERT1, CFAP70, CHAC2, CIART, CISH, CMBL, CNGA2, CNTRL, COL4A5, COQ8A, CPT1A, CRAMP1, CTAGE1, CYTH3, DDI2, DDIT4, DDX24, DHX37, DLK1, DNAJB5, DYNC1H1, ENOX2, ENTPD5, ERBIN, ERC1, ESR2, ESRRG, FAAP24, FAM162B, FAM181A, FAM76A, FGFRL1, FHIP1A, FIGN, FOXO4, GABRB2, GADL1, GJA9, GNA14, GNG11, GPR157, GRB10, GRIA1, GRIN3B, HBP1, HECTD1, HERC4, HSPB8, IER5L, IGF2R, IL12RB1, INSR, IRS2, IRS4, ISM1, ITSN2, KCNC1, KCND3, KIDINS220, KLHL24, KPNA5, LARP4, LCA5L, LIM2, LMBRD2, LPCAT2, LRRCC1, LY75, LZTS3, MAP4K5, MAT1A, MCF2, MCM3, MICAL2, MICAL3, MIGA1, MINPP1, MLLT3, MPP1, MSL1, MSS51, MTF1, MYOD1, NAA38, NABP1, NDEL1, NEDD4, NETO1, NOM1, NPC1, NR1D1, NR1D2, NSG1, NSMCE4A, NUDT4, NXPE3, OTUD1, P2RX5, PANK1, PCMTD1, PDE10A, PER3, PERM1, PFKFB3, PGAP1, PIK3C2B, PIK3CA, PIK3R4, PLA2G10, PLCXD1, PLEKHN1, PLEKHO1, PLK4, PPARD, PPM1K, PRIM2, PUS3, RAPGEF2, RB1CC1, RBM44, RCOR1, RHOU, RNF103, RNF19B, RRM2, S100A13, SAP30L, SCN2B, SECISBP2L, SEMA5B, SEMA6B, SGPL1, SIM1, SLC16A9, SLC26A5, SLC28A2, SLC30A9, SLC44A1, SLC45A4, SMIM11, SNCG, SPEN, SPSB1, STAC, STK11, STK38L, SUN2, TAOK1, TBX19, TBX5, TCAP, TEX2, TGOLN2, TMC6, TMEM82, TMEM98, TMPRSS11D, TNFRSF21, TRAF6, TRIM23, TRIM66, TSC22D4, TTC13, TTC24, UBE2B, ULK1, USP24, WDCP, WNK4, YWHAH, ZFAND2A, ZFYVE26, ZNF365

Column: mmc18.docx-0-Gene
Genes (14): FGF18, GAPDH, HBP1, KLHL24, KLHL38, LEUTX, MSTN, NR1D2, P2RX5, RNF103, SFRP2, SLC16A9, SLC26A5, STK11
